Paper: PMC2735003
Source: Rummagene, which extracts columns of genes from supplementary tables. Genes are given as human symbols even where the study used another organism, and not in the table's order.

Column: pone.0006942.s004.xls-Sheet1-Supplemental_Table_4_Promoter_Haplotypes_of_Sequenced_Region; pone.0006942.s001.xls-Sheet1-List_of_Transporters_Sequenced_in_This_Study
Caption: region was observed in all populations, as would be expected due to their proximity (**Table S4**)  (0.09 MB XLS)  Click here for additional data file
Genes (106): SLC22A8, ABCD4, SLC22A12, ABCB1, SLC22A13, SLC17A3, TAP1, SLCO1B3, SLC22A10, ABCG5, SLC17A4, SLC22A4, ABCD3, SLC13A1, ABCD2, SLC7A5, SLC19A1, ABCB8, SLC22A1, SLC15A2, SLC28A2, ABCF3, ABCA5, SLC18A1, SLCO1A2, ABCC8, SLC6A5, SLC3A2, SLCO2B1, SLC6A18, ABCG4, SLC6A19, SLCO1B1, SLC22A3, SLCO3A1, SLC19A2, SLCO1C1, ABCF2, ABCB7, ABCC11, SLC6A2, ABCA13, SLC12A3, ABCG1, SLC6A20, SLC17A1, ABCA12, ABCA9, SLC22A2, SLC29A1, SLC6A16, ABCA6, SLC29A3, ABCC5, ABCC2, SLC6A7, SLCO4C1, SLC9A3, ABCC10, ABCB4, SLC7A11, ABCC9, SLC22A7, SLC10A1, SLC6A14, SLC6A15, SLC18A2, ABCE1, ABCA4, SLC67A1, ABCB5, SLC22A5, SLC6A3, SLC31A1, SLC22A14, SLC22A17, ABCC12, ABCC4, SLC29A2, SLC6A4, ABCD1, ABCB11, SLC28A3, SLC22A11, SLC22A6, ABCB10, SLC15A1, SLC28A1, ABCA10, ABCA1, ABCG2, ABCG8, CFTR, ABCC3, SLC17A8, TAP2, SLC16A1, ABCB9, SLC22A9, SLC6A17, SLC6A12, SLC17A2, SLC47A1, ABCA8, SLC17A6, SLC22A16

Column: pone.0006942.s003.xls-Sheet1-Supplemental_Table_3_Population_Genetics_Statistics_for_the_Examined_Membrane_Transporter_Promoters
Caption: of di- and tripeptides; and the sodium neurotransmitter symporters SLC6A4, SLC6A12, SLC6A17, and SLC6A19 (**Table S3**)  (0.23 MB XLS)  Click here for additional data file
Genes (101): SLC17A1, ABCB1, SLC10A1, SLC28A1, SLC6A19, SLC22A3, ABCC3, ABCD4, SLC6A15, ABCB10, ABCD3, SLC6A2, SLC19A1, ABCG8, ABCC11, SLC15A2, SLC6A7, SLC22A7, SLC7A11, ABCB7, SLC22A5, ABCB5, SLC29A2, SLC22A12, SLC22A13, SLC9A3, SLC22A10, SLCO1B3, ABCA13, ABCG1, SLC17A2, ABCA4, SLC47A1, SLC22A8, SLC6A5, ABCB11, SLC19A2, ABCD1, SLC6A16, ABCA9, CFTR, SLC6A3, SLC15A1, ABCG4, SLC6A4, SLC3A2, SLC22A9, SLC16A1, ABCF2, SLC31A1, ABCA12, SLC17A6, SLC17A4, SLC17A8, SLC22A16, SLC22A1, ABCA1, ABCG2, ABCA5, SLC17A3, SLC6A17, ABCA8, SLC6A12, SLC29A3, ABCC12, SLC12A3, SLC22A11, ABCB9, SLCO3A1, ABCF3, ABCB4, TAP1, ABCB8, SLCO1A2, ABCE1, SLC6A14, ABCC5, SLC6A20, ABCA6, ABCC10, SLC6A18, SLCO4C1, SLCO2B1, SLCO1C1, SLC67A1, SLC22A17, SLC22A14, ABCD2, SLC22A6, SLC22A2, SLC18A1, ABCA10, ABCC8, TAP2, ABCC9, SLCO1B1, SLC22A4, SLC28A3, ABCG5, ABCC4, SLC18A2

Column: pone.0006942.s002.xls-Table_S2-Supplemental_Table_2_All_Polymorphisms_identified_in_the_proximal_promoters_and_5_flanking_sequence_as_of_July_2009_dbSNP_build_130
Caption: variants to the dbSNP database indicated that 369 polymorphisms were novel (dbSNP build 129) (**Table S2**)  (0.14 MB XLS)  Click here for additional data file
Genes (103): SLC22A13, SLC28A3, SLC6A2, ABCA1, ABCC9, SLC22A3, SLC29A1, ABCA10, SLC67A1, SLC28A1, ABCB10, ABCG4, SLCO3A1, SLC19A2, ABCB7, SLC18A1, ABCC5, SLC6A12, SLC22A9, SLC29A2, SLC19A1, SLC6A5, SLC15A1, ABCC3, SLC22A7, SLC9A3, SLC6A17, ABCA13, SLCO1C1, ABCF2, ABCC8, SLC16A1, ABCE1, SLC17A2, SLC6A14, SLC3A2, SLC6A15, SLCO1B3, SLC17A3, ABCB11, SLC18A2, ABCB1, ABCG1, SLC6A19, SLC31A1, SLC22A17, ABCC10, ABCG5, ABCA4, ABCC2, SLC22A14, SLC7A11, SLC15A2, SLC22A6, SLC6A18, CFTR, ABCA5, SLC6A3, ABCC4, ABCB8, ABCD3, SLC22A4, ABCA6, SLC28A2, ABCA8, SLC6A7, SLC22A1, ABCD2, SLCO1A2, SLC6A4, SLC22A2, SLC10A1, SLCO2B1, SLC6A20, ABCA12, SLC29A3, ABCB9, ABCD1, SLC47A1, SLC22A12, SLC22A16, SLC6A16, SLC17A6, ABCF3, SLC22A5, ABCB4, ABCD4, ABCB5, TAP2, SLC22A8, SLC17A8, SLC7A5, SLC12A3, ABCA9, ABCG8, SLC22A11, SLCO4C1, SLC22A10, ABCC11, TAP1, SLCO1B1, SLC13A1, ABCG2

Column: pone.0006942.s005.xls-Sheet1-Supplemental_Table_5_Transporters_Expressed_in_the_Liver_and_Kidney
Caption: the liver, or in both tissues based on these available datasets are presented in **Table S5**  (0.01 MB XLS)  Click here for additional data file
Genes (28): ABCC3, ABCC12, SLC6A12, TAP1, ABCD1, ABCD3, ABCA12, SLC10A1, SLC15A2, ABCG5, SLC3A2, SLC6A17, ABCG8, ABCA9, SLC15A1, ABCA13, SLC12A3, ABCA1, TAP2, ABCB10, ABCB11, ABCC5, ABCB1, ABCG2, ABCA8, ABCD4, ABCC4, ABCB4

Column: pone.0006942.s005.xls-Sheet1-Unnamed_6
Caption: the liver, or in both tissues based on these available datasets are presented in **Table S5**  (0.01 MB XLS)  Click here for additional data file
Genes (27): SLC17A1, SLCO2B1, SLCO1B1, SLC22A6, SLC17A2, SLC67A1, SLCO1A2, SLC22A11, SLC22A8, SLCO1B3, SLC22A7, SLC22A2, SLC22A12, SLCO3A1, SLC29A3, SLC22A1, SLC19A1, SLC17A8, SLC16A1, SLC22A3, SLCO1C1, SLC47A1, SLC22A5, SLC22A9, SLC28A1, SLCO4C1, SLC17A3

Column: pone.0006942.s008.xls-Sheet1-Supplemental_Table_8_Sequencing_Primers
Caption: at 72°C. PCR and sequencing primers in addition to annealing temperature are listed in **Table S8**  (0.02 MB XLS)  Click here for additional data file
Genes (114): SLC6A5, ABCC8, SLC22A7, ABCB11, ABCB9, SLC31A1, ABCC3, SLCO3A1, SLC18A2, ABCA4, ABCG5, SLC15A2, SLC15A1, ABCC9, SLC6A16, ABCC10, TAP2, SLC29A1, SLCO2B1, SLC22A14, SLC10A1, SLC6A18, SLC22A3, SLC47A2, ABCA5, ABCC5, SLC12A3, SLC22A6, SLCO1C1, TAP1, SLC19A1, SLC18A1, ABCA13, SLC22A2, SLC6A15, SLC29A2, SLC6A17, ABCF3, SLC17A8, SLC22A8, SLC22A16, ABCD3, SLC47A1, SLCO5A1, SLCO1B3, SLC6A19, SLCO1B1, ABCB5, CFTR, SLC17A4, SLC22A9, ABCB6, SLC6A9, ABCB1, SLC28A2, ABCC2, SLC67A1, SLC9A3, SLC22A11, SLC6A14, ABCG4, SLC22A5, ABCD2, ABCF2, SLC6A20, SLC6A12, ABCG1, ABCB7, SLC32A1, SLC17A2, SLC16A1, SLC6A4, ABCA6, SLC17A1, SLC28A1, ABCB8, SLCO6A1, SLC29A3, SLCO4C1, ABCG2, SLC6A7, SLC3A2, SLC6A2, ABCA3, SLC17A7, ABCC12, ABCB4, SLC22A1, ABCC11, SLCO1A2, ABCA7, ABCA8, SLC7A11, ABCG8, SLC22A4, ABCD1, SLC6A3, ABCA10, SLC7A5, ABCA12, SLC22A10, SLC17A6, ABCD4, ABCE1, SLC19A2, SLC22A13, SLC17A3, ABCB10, SLC22A17, SLC22A12, ABCA1, SLC28A3, ABCC4, ABCA9
